Paper: PMC6879000
Gene lists read by software from the paper's tables and supplementary files (Rummagene). Names were converted to human gene symbols, whatever the organism studied; row order is not kept.

Column: Table_5.xls-Sheet0-Table_5_Upstream_regulators_of_proteins_differentially_regulated_in_porcine_corpus_luteum_as_compared_to_pre-ovulatory_follicles
Caption: element-binding transcription factor 1 (SREBF1), and CCAAT/enhancer binding protein beta (CEBPB) (Figure 4B and **Supplementary Table 5**)  Click here for additional data file
Genes (246): IL6ST EFEMP1 NPC1 NCOA6 ACO1 TADA3 ESR1 DDX25 CD40LG MXD1 STAT6 ALOX15B CHD5 EGFR AFM MAT1A KRAS ALKBH5 CRTC1 MDM4 DNAJB6 STK11 HTT PRKN CD28 TIAM2 CYP1A2 NFE2L2 LCAT PLN TP53 ERBB2 ALB IL4 TGFA ZNF148 FGF19 IL1A HRAS HEXIM1 TBXAS1 TET3 POR LHCGR PML NR4A1 AKT1 E2F1 ANGPT2 MTOR BDNF CSF3 IL1B BMP5 PPARG RAB7A OSM SUMO1 CTNNB1 MXD3 HSPA5 MAX IL5 ATP7B SECISBP2 SP1 SREBF1 ADORA2A GPX1 CEBPD PNPLA8 ESRRA ZAP70 IFNG TNF IL2 HNRNPU LIPE MRAS NFKBIA ABCC4 IGF1 HNF1A MKNK1 FOXN1 MXD4 GNRHR GPR39 NPC1L1 IL24 ATM VEGFA COX7A2 CYP1A1 PRDM16 INSR GPI PRKAA2 MAPKAPK2 TFRC PSIP1 VCP GPR183 PDE8A FMR1 GATA4 HAO1 CYP27A1 AK1 GNA15 TERT EIF4E LIF PPARGC1A PCK2 ACADS SEPHS1 DDIT3 ING1 AGT SLC13A1 SOD1 FGF1 PHF8 CXCL8 CDKN2A FASN CYP3A4 CYP1B1 SPRED2 SNCA POLR2A LCN2 PDX1 YY1 XRCC5 ZIC2 HSF1 CREB1 IGF1R FN1 MXI1 KDM4B NCK1 NRG1 CARM1 ABCA1 AHR ACVR1B CLEC11A MED13 PRKCE MTTP MYB MYC SMARCA1 SETBP1 PPARGC1B CYB5R4 ERN2 CREB3L2 H2AX NR1H2 YWHAZ ZIC1 HSD17B1 MYBL2 KLB EZH1 TOR1A MNT SSRP1 SF1 OAZ1 POLG APOE MTPN CETP UBA2 PROKR1 IL6 FGF2 LRP8 ACOX1 CREM ITGB1 FTMT STAT4 SATB1 HFE IL15 CNR1 ERBB3 FOS HOXA10 RPSA TFAP2A EGF PDK1 KLF3 APOA1 MAPKAPK3 PRKAA1 ELK3 FLT1 TGFB1 PGK1 PAWR PRMT1 TRPM7 P4HB ATP2B2 SUPT16H PIAS3 MAP2K1 WDR5 STAT3 HEPH ERN1 IFNAR1 E2F6 AKT2 PPID PTBP1 CSF1 NCOA2 PIK3CA HNF4A SMAD3 ZDHHC2 MB SEPTIN5 APOC1 PRL NEIL2 SERTAD1 PPARA CEBPB MCL1 RNF31 SRA1 NCEH1 HIF1A MYCN UCP1 NR1H3
